Paper: PMC13692998
Source: Rummagene, which extracts columns of genes from supplementary tables. Genes are given as human symbols even where the study used another organism, and not in the table's order.

Column: 12916_2026_4997_MOESM1_ESM.docx-2-PC1
Genes (10): AXIN1 CCL13 CXCL1 CXCL11 CXCL5 CXCL6 SIRT2 STAMBP SULT1A1 TNFSF14

Column: 12916_2026_4997_MOESM1_ESM.docx-2-PC2
Genes (13): AXIN1 CCL20 CXCL1 CXCL5 CXCL9 IFNA1 IL12B IL17C SIRT2 SLAMF1 STAMBP SULT1A1 TNFRSF9

Column: 12916_2026_4997_MOESM1_ESM.docx-2-PC3
Genes (10): AXIN1 CCL13 CCL4 CXCL1 CXCL11 CXCL5 CXCL6 SIRT2 STAMBP SULT1A1
